Paper: PMC8778744
Source: Rummagene, which extracts columns of genes from supplementary tables. Genes are given as human symbols even where the study used another organism, and not in the table's order.

Column: pharmaceutics-14-00209.nxml--Histone_Deacetylases
Caption: been described and grouped into four classes based on their homology with yeast deacetylases (**Table 1**)  Main cellular localization and basic molecular features of HDACs are indicatedClassIHDAC2HDAC3HDAC8IIaHDAC5HDAC7HDAC9IIbHDAC10IV
Genes (8): HDAC7, HDAC3, HDAC2, ST6GALNAC4, HDAC9, HDAC5, HDAC8, HDAC10
